Gene lists read by software from the paper's tables and supplementary files (Rummagene). Names were converted to human gene symbols, whatever the organism studied; row order is not kept.

Genes (5): CD14, CD19, CD4, CD8A, NCAM1
Column: fped-09-792870.nxml--Unnamed_0

Paper: PMC8855096
